Paper: PMC13772350
Source: Rummagene, which extracts columns of genes from supplementary tables. Genes are given as human symbols even where the study used another organism, and not in the table's order.

Column: v1.xml-Table_7-Gene; v1.xml-Table_8-Gene
Genes (6): AKR1C2, CASP8, CYP3A5, GDF15, GPX2, TFAP2A
